Source: Rummagene, which extracts columns of genes from supplementary tables. Genes are given as human symbols even where the study used another organism, and not in the table's order.

Genes (9): ASPH, CALM1, CASQ2, CD38, GRK2, PPP1CA, PRKACG, PSEN2, TRDN
Column: pone.0132459.s004.xlsx-S4_Table-Unnamed_0
Caption: of freedom. All SNPs were in HWE except for two SNPs (rs28730709, rs7948284), see **S4 Table**  Results from log-rank test.Three models including dominant model, recessive model an additive model were constructed for each variant. Hardy-Weinberg equilibrium (HWE) of all SNPs was evaluated with the use of the chi-square test with one degree of freedom.(XLSX)  Click here for additional data file

Genes (19): ASPH, CALM1, CASQ2, CD38, GRK2, PDE4D, PLCE1, PLN, PPP1CA, PPP1CB, PPP1CC, PPP1R1A, PPP2CA, PRKACG, PRKCA, PSEN2, SLN, SRI, TRDN
Column: pone.0132459.s001.xlsx-S1_Table-Unnamed_0
Caption: rs3010396, and rs7366407 associated with SCD[8]. A list of selected SNPs is shown in **S1 Table**  List of 71 SNPs representing 22 genes.They were outlined in detail including gene names, rs number, position, MAF in CHB, source of data, and prediction of function by FuncPred (http://snpinfo.niehs.nih.gov/snpinfo/snpfunc.htm) etc.(XLSX)  Click here for additional data file

Paper: PMC4510877
